Paper: PMC11971119
Source: Rummagene, which extracts columns of genes from supplementary tables. Genes are given as human symbols even where the study used another organism, and not in the table's order.

Column: 12672_2025_Article_2215.nxml-Table_1-Target
Genes (11): BAX, CANT1, CDK1, CLIC1, FASN, FOXM1, NSMCE2, PCNA, RAN, TGM3, VWF
